Gene lists read by software from the paper's tables and supplementary files (Rummagene). Names were converted to human gene symbols, whatever the organism studied; row order is not kept.

Genes (8): STAT1, PTGES, ACTB, FGF9, IRF1, STC1, S100A9, OSTN
Column: genes-06-01330.nxml--Gene_Symbol
Caption: and thus result in a good agreement between the two techniques, as shown in **Table 5**  Results of selected gene expression validation with quantitative real-time PCRRNA-SeqFGF9D12 vs. D25D18 vs. D25IRF1OSTNPTGESS100A9STAT1STC1

Genes (8): USE1, FGF9, S100A9, STC1, STAT1, OSTN, PTGES, IRF1
Column: genes-06-01330.nxml--Gene

Paper: PMC4690044
